Gene lists read by software from the paper's tables and supplementary files (Rummagene). Names were converted to human gene symbols, whatever the organism studied; row order is not kept.

Genes (57): AHSG, AVPR1A, CCN6, CD34, CD4, CD58, CHCHD7, CSTA, CXCL11, CXCL8, DMAC1, DNAJC30, DTX3L, EEF1AKMT2, EIF4EBP1, EMCN, FBXO48, FFAR4, GZMA, HNMT, IL10, LBX2, LSM2, LYVE1, MSGN1, NDUFA11, NDUFA5, NDUFB10, NDUFB6, NDUFC1, NFAM1, NINJ1, NOL7, NRG4, OCIAD1, OLAH, OVCA2, PLA1A, PMAIP1, PSCA, RNF125, SDR16C5, SELENOS, SMIM9, SOD1, SPA17, SPATA25, THEM6, TMEM154, TMEM233, TMEM9B, TOMM20L, VAMP1, VCAM1, ZCCHC3, ZNF771, ZNHIT3
Column: pone.0177708.s023.xls-chrPic_Biomart_results-Ensembl_Gene_ID; pone.0177708.s023.xls-chrPic_Biomart_results-Associated_Gene_Name
Caption: 58, 29, 6, and 23 accelerated genes with clear orthology in the respective comparisons (**S9 Dataset**)  Biomart results for human Ensembl gene ID and Gene Ontology categories for accelerated genes with Ka/Ks > 1 between Agassiz’s desert tortoise (Gopherus agassizii) and western painted turtle (Chrysemys picta bellii), Chinese softshell turtle (Pelodiscus sinensis), green sea turtle (Chelonia mydas), and chicken (Gallus gallus).(XLS)  Click here for additional data file

Genes (28): ADI1, ATP5MG, BCL2A1, CCDC71L, CD80, CRIPT, EIF4EBP1, EMB, EMCN, GOLT1A, GZMA, HOXD8, IFNAR2, IFNG, IL12A, JPT1, LHFPL4, NXPE1, PEX11G, PFN2, PGLYRP1, PRR15, SMIM18, TMEM154, TMEM156, TMIGD2, TNFSF4, TOMM6
Column: pone.0177708.s023.xls-cheMyd-tortoise_Biomart_results-Ensembl_Gene_ID; pone.0177708.s023.xls-cheMyd-tortoise_Biomart_results-Associated_Gene_Name

Genes (6): AGTRAP, CD4, COPS9, IL15, NDUFB6, NMU
Column: pone.0177708.s023.xls-pelSin_Biomart_results-Associated_Gene_Name

Genes (7): AQP10, HINT2, LCN8, MPV17, TNFSF4, TUSC1, ZNF414
Column: pone.0177708.s023.xls-chicken_Biomart_results-Associated_Gene_Name

Paper: PMC5451010
